Paper: PMC10043236
Source: Rummagene, which extracts columns of genes from supplementary tables. Genes are given as human symbols even where the study used another organism, and not in the table's order.

Column: fgene-14-996362.nxml--Gene_markers
Caption: Similar results were observed in the GEPIA web tools compared with those in TIMER (**Table 5**)  Correlation analysis between GTSE1 and relate genes and markers of monocyte, TAM and macrophages in GEPIA KIRCPCD86CD115(CSF1R)CCL2CD68IL10INOS(NOS2)IRF5COX2(PTGS2)CD163VSIG4MS4A4A
Genes (8): MS4A4A, VSIG4, CCL2, IRF5, CD86, IL10, CD163, CD68
